Paper: PMC11871739
Gene lists read by software from the paper's tables and supplementary files (Rummagene). Names were converted to human gene symbols, whatever the organism studied; row order is not kept.

Column: 12964_2025_2114_MOESM1_ESM.pdf-0-Name
Genes (13): CD38, CHMP4B, FERMT3, GAPDH, ICAM1, IREB2, NFYC, OAZ1, PCNA, TAB2, TBL1XR1, TCEAL1, TM9SF2

Column: 12964_2025_2114_MOESM1_ESM.pdf-4-Symbol
Genes (10): CHMP4B, FERMT3, IREB2, NFYC, OAZ1, SRI, TAB2, TBL1XR1, TM9SF2, UCK2
